Paper: PMC8864474
Source: Rummagene, which extracts columns of genes from supplementary tables. Genes are given as human symbols even where the study used another organism, and not in the table's order.

Column: main.nxml--Gene_name
Caption: primers. The primer sequences for targeted genes are listed in Supplementary Table 6A and **6B**  The Human Primer Sequences Used in the qRT-PCR AnalysisSPTBN1ASCL1NANOGBECN1ATG4BATG5ATG7ATG10LAST1YAPCTGFCYR61SETD7ACTIN, beta
Genes (12): ASCL1, ATG10, ATG4B, ATG5, ATG7, BECN1, CCN1, CCN2, NANOG, SETD7, SPTBN1, YAP1
